Paper: PMC6607091
Source: Rummagene, which extracts columns of genes from supplementary tables. Genes are given as human symbols even where the study used another organism, and not in the table's order.

Column: ol-18-02-1381.nxml--Gene
Caption: gene models, and the minimal AIC was used to select the most suitable model (**Table I**)  Survival-associated gene signature screening using forward selection0CXCL8aDDIT3aRAB27AaRFC2aELL2aSAC3D1LMNB2PTDSS1ADORA2BCDC45RPA1CAPN1ASF1BCAPNS1SREBF1
Genes (15): CXCL8, CAPNS1, ADORA2B, RAB27A, RPA1, LMNB2, SREBF1, ASF1B, SAC3D1, ELL2, PTDSS1, DDIT3, RFC2, CAPN1, CDC45
